Paper: PMC10283254
Gene lists read by software from the paper's tables and supplementary files (Rummagene). Names were converted to human gene symbols, whatever the organism studied; row order is not kept.

Column: 12931_2023_2435_MOESM5_ESM.docx-4-Gene_Symbol
Caption: suggested two as the optimal number of clusters based on Silhouette scores (Additional file **5**)  Additional file 5: Figure S2. Average Silhouette scores of consensus clustering for 2 to 10 clusters. Section S4. Multi-omics clustering by different methods. Table S2. Cluster membership consensus between scSNF and iClusterPlus or iClusterBayes. Table S3. Sensitivity analysis based on different variance filters for RNA-seq data. Table S4. Comparison of molecular subtypes based on scSNF with high-risk and low-risk groups based on the 52-gene signature. Table S5. Agreement (based on Normalized Mutual Information [NMI]) in distribution of subjects to molecular subtypes using a single molecule type compared to distribution using the scSNF fused multi-omics dataset. Table S6. Differentially abundant proteins by molecular subtype. Table S7. Differentially expressed miRNAs by molecular subtype
Genes (213): ACP1 AIP AK1 AKR1A1 AKR7A2 AKT2 ALDOA ANXA2 ANXA6 APP AREG ARID3A ARPP19 ATP5PO AZU1 BAD BCL2 BCL2L1 BID BTK CA13 CAMK2A CAMK2B CAMK2D CAMKK1 CASP3 CCL17 CCL5 CCN2 CD40LG CD47 CDC37 CFL1 CLEC1B CLIC1 COL23A1 COMMD7 CPNE1 CRK CSK CXCL13 CXCL6 CYP3A4 DAPK2 DBNL DDX19B DHH DNAJB1 DUSP3 DYNLRB1 EDAR EEF1B2 EIF4G2 EIF4H EIF5A ENO1 ENO2 EPB41 EPS15L1 FER FGF16 FGF2 FGF6 FGF7 FGF8 FGR FLRT1 FLT3 FTCD FUT5 FYN GAPDH GDI2 GP6 GPI GRB2 GRK2 HDAC8 HEMK2 HINT1 HNRNPAB HSD17B10 HSP90AB1 HSPB1 HSPD1 HTRA2 ICOSLG IFNL1 IL23R IL2RG IL3RA IL6 IMPDH1 IMPDH2 ING1 JAM3 KIF23 KPNB1 KREMEN2 LDHB LYN MAP2K3 MAPK1 MAPK12 MAPK14 MAPK3 MAPK8 MAPKAPK2 MAPKAPK3 MDH1 MDM2 METAP1 METAP2 MFGE8 MIF MSLN NACA NAPA NME1 NME2 NMT1 NSFL1C NUDCD3 PA2G4 PAFAH1B2 PAK6 PDE11A PDE5A PDGFA PDGFB PDIA3 PDK1 PDPK1 PDXP PEBP1 PF4 PGAM1 PGD PGK1 PKM PPA1 PPBP PPIA PPID PPIE PPIF PRDX1 PRDX6 PRKACA PRKCA PRKCB PRKCD PRKCI PRKCQ PSMA6 PSME1 PTPN1 PTPN11 PTPN6 RAC1 RAC3 RAN RPS27A RPS3 RPS6KA3 RPS6KA5 RPS7 S100A6 SBDS SEZ6L2 SFTPD SGTA SHC1 SKP1 SMAD2 SMAD3 SNCA SNX4 SOD1 SPARC SPHK1 SPOCK1 SRC STAT1 STAT3 STAT6 STIP1 STUB1 SUMO3 TAGLN2 TEC THBS1 TIMP3 TKT TPI1 TPM4 TPT1 UBE2I UBE2L3 UBE2N UCHL1 UFC1 UFM1 ULBP3 VAV1 VEGFC VIP VTA1 WNK3 XPNPEP1 YES1 YWHAB YWHAZ
